Paper: PMC10882650
Source: Rummagene, which extracts columns of genes from supplementary tables. Genes are given as human symbols even where the study used another organism, and not in the table's order.

Column: ao3c08428.nxml-Table_2-formula_no_a
Genes (7): ATP5PF, F2, F3, F5, F7, F8, F9
